Paper: PMC7672855
Gene lists read by software from the paper's tables and supplementary files (Rummagene). Names were converted to human gene symbols, whatever the organism studied; row order is not kept.

Column: 13023_2020_Article_1608.nxml--Gene
Caption: different countries based on the number of diagnosed cases in reference centres [20] (Table **4**)  Estimated prevalence in the present study compared to the incidence (in 100,000) as reported by Khan et al., 2017 for each MPS typeIDUAIDSSGSHNAGLUHGSNATGNSGALNSGLB1ARSBGUSBHYAL1
Genes (11): NAGLU IDUA GNS ARSB HGSNAT GLB1 HYAL1 GALNS SGSH GUSB IDS

Column: 13023_2020_Article_1608.nxml--Unnamed_0
Genes (10): GALNS HYAL1 ARSB IDS SGSH HGSNAT IDUA NAGLU GUSB GNS
